Source: Rummagene, which extracts columns of genes from supplementary tables. Genes are given as human symbols even where the study used another organism, and not in the table's order.

Genes (31): ACMSD APOC1 APOC2 APOC4 APOE BAG6 BCL3 CARF CBLC CEACAM19 DOC2A HLA-DQB1 HLA-DRA ICA1L IGSF23 NDUFAF6 NECTIN2 NKPD1 PHB1 PLCG2 PRRC2A PRSS8 PVR RSPH6A TMEM106B TOMM40 TRIB1 TSBP1 WDR12 ZNF652 ZNF668
Column: ijms-25-08814.nxml-Table_5-Genes

Paper: PMC11354907
